Paper: PMC6741444
Gene lists read by software from the paper's tables and supplementary files (Rummagene). Names were converted to human gene symbols, whatever the organism studied; row order is not kept.

Column: NIHMS1535793-supplement-1.xlsx-Supplementary_Table_5-Unnamed_3
Caption: progression was obtained (23 patients). Patients encompassed seven molecular subtypes across three tumor types (**Supplementary Table 1**)  Supplementary Table 1: Patient and clinical dataSupplementary Table 2: Validated resistance alterations used in studySupplementary Table 3: Post-progression cfDNA dataSupplementary Table 4: ddPCR data for TPS037, TPS125, and TPS177Supplementary Table 5: Coding gene alterations and their CCF and cluster IDs for all mutations for WES. Total Samples N=56. Pre-treatment tissue (N=10). Post-treatment tissue (N=32). Pre-treatment blood (N=5). (Post-Treatment blood) N=9.Supplementary Table 6: Demographic and clinical data of comparison cohort of patients receiving chemotherapy aloneSupplementary Table 7: Biclustering results from four δ matrices with patients and features found in each bicluster
Genes (2083): SLC39A12, PERM1, MDN1, GPCPD1, RASGEF1B, UGT2B11, CAPN9, VPS41, KIF17, OR5M9, DEPDC5, NCOA2, NBEAL1, EXOC2, ECEL1, HKDC1, BLTP3A, GLI2, AOAH, LRRIQ1, PPP4R4, FBRS, STT3B, TTN, IFIT1B, SEMA3E, CUX2, ARHGEF28, KLHL32, CPSF1, MCIDAS, DNMT3B, GALNT3, PDZD2, MYBPC3, PROX2, DDX60L, NBEA, FANCA, CTSO, SLC2A13, TNNT2, ABI3BP, THSD7B, SQLE, DAAM2, LRRC53, ASXL2, SOX9, ZNF311, BMP7, CNTN1, PLPPR5, ZMIZ2, CRAMP1, CLDN18, RPGRIP1, PNPLA6, LRRTM3, FNDC3A, PRKCZ, PECR, TRAK1, ZNF572, SOX11, ZNF778, A1BG, DISP3, NLRP10, PTPRZ1, KLF1, TSSK3, ZNF644, EMB, TEC, ZNF564, RGPD3, CD36, MAP1A, FPR2, ALDH1L2, PUM2, DYNC2H1, ZNF324B, SLC22A24, EIF5A, SLITRK5, FN1, SLC25A15, ITGB6, ERBB2, LHFPL6, ZNF99, SEC14L3, STX6, GRAMD2A, DRD4, TRMT5, LILRB3, LCNL1, APOBEC2, IQCC, TPO, SLC7A9, SERHL2, CAPN7, SOST, ZFP14, CCT8, HSPBAP1, OR4C15, EPHA3, PCDH8, FGF19, ZNF835, PLXNB1, CELSR3, MYH3, CFAP70, ATXN2L, GCNT2, NECTIN1, CECR2, SDCCAG8, HIRA, NUFIP1, CEP295, ZNF474, OXCT1, P2RX1, DDX51, ZNF714, RAD9A, TRIM46, RICTOR, CEP152, PGBD5, PCDH9, DYNC1H1, ECPAS, HP, FZD10, PSKH2, OR8K3, PIBF1, SCN9A, AGXT2, SEPHS2, MTUS2, ZMAT3, RUNX1, EHBP1, PRKAA1, ADORA3, CTSA, PGBD1, RBL1, MAP3K10, KRAS, EPHX3, CCDC27, LANCL1, PDZRN4, FLG, ARFGEF3, KLHL40, ZNF724, BCL9L, PXT1, SACK1H, PPL, ANKRD26, ZNF780A, UBE2Z, PRR18, CCNA1, ITPR2, CYP3A5, ZNF517, HK3, FOXE3, ZNF254, CHPF2, UBR2, SPEF2, DAB2IP, C6orf52, TXN2, TNFAIP2, PPP1R3A, ST8SIA1, HIVEP1, HEATR5A, BTRC, CBS, CLPP, NRG3, MUC17, SACS, CHODL, SOS2, UBE4B, PPP1R14B, IGSF11, SHF, ARL13B, IL20RA, RGS22, KCNQ2, TEKT1, PREX1, COG5, MMP1, DNAH5, FRRS1, PABPC1L, GPN3, BMS1, RASSF4, GABRB1, FBRSL1, CPQ, WDR87, IKZF5, TMPRSS15, PCDHB12, SUGT1, ZNF304, OR13C5, ABHD16A, ANKRD27, WDR25, WDR86, POGLUT2, LYPD3, IQGAP1, SGMS1, CCDC146, WDR91, MTCL3, CCDC33, ATP2C1, AKAP12, SPATA17, NRAP, STARD6, DOK2, NLRP7, SMC4, SLC17A4, SMC3, PPP4R1, PNLIP, ETFB, NFKBIB, LMBRD2, OVCH1, HPS6, CDH22, MGAT5, PRKN, CLEC3A, PRAMEF12, NFE2L3, TMEM115, PDS5B, FBXO43, LPIN3, ANAPC4, E2F5, RP9, DNAAF1, BTBD7, ADAMTS5, BRINP2, VN1R4, OPTC, CEP128, HSPH1, DOCK2, UBN2, SLC22A8, LCE1C, SLC24A4, MYH15, FOXRED1, TSPOAP1, GRTP1, SLC37A3, UMOD, C10orf53, TP53BP1, ANKHD1, NOVA2, KMT2B, FBN2, RABGAP1L, APLP1, DNAAF9, UBQLNL, KCNT1, BTBD8, MUC5B, FREM2, COL4A3, CD200R1, BAZ1A, UBR5, GALNT17, PSG11, PAXIP1, OR52A5, C16orf89, ZNF438, ARPC1B, TRPM6, EIF5B, KHDRBS2, SLC6A3, RIMS1, MUC16, PCK2, TBC1D22B, TFEB, AMDHD2, ANO6, MAGEL2, NUP210L, FABP6, DYTN, BTN3A2, LRRC36, CCDC198, ZNF672, FMNL2, ZNF836, TOPBP1, LZTS1, TAFA5, RAF1, DUSP7, NFE2L1, GTF2E1, MGA, MEFV, ENPEP, KLHL29, ZC3H3, SLC4A7, FCRL5, EPHB1, NEU3, ALPP, ZNF512B, RANBP2, DUSP29, HSPA9, HMCN1, OR52E4, CFAP44, MACF1, LEMD2, OR51S1, AGBL4, INPP5F, OR9G1, FAT2, KRT34, ZNF727, COPG1, BCL2L14, RAPGEF6, NFATC2, TOX3, KCNQ5, CYBRD1, FGFBP2, C5orf34, ZFHX4, NF1, ATG2A, DSP, AFF3, KIF16B, EDRF1, RIGI, RACGAP1, CENPF, VIPAS39, CLIC5, HDAC9, BICRA, NEIL3, PCDHGA11, CLVS1, NMS, GPLD1, ADA2, GIMAP6, CEP120, UNC80, SLC38A7, ATG2B, STAU1, ETV5, CDH4, ESPL1, CSRNP3, SLC35A1, GK2, AMY1A, EGFR, CEP170B, CTBP1, TM9SF4, WDR7, HAVCR2, TIAM2, SIRT7, SLC5A8, KALRN, DDX49, FOXD1, ANKRD7, PI4KA, OR4C3, ADGRA3, CEP164, TENM4, NGLY1, SPO11, EMCN, MYH10, DMTN, SLC39A7, DNAJB1, NUP205, BACH1, ARHGEF25, CRLF1, MCC, FES, PSMD11, ZNF395, CCT8L2, APH1A, C2CD4D, COL12A1, SLC7A2, ADD2, MINPP1, CC2D2B, FIBP, PAXX, ABCB5, COL6A3, SERPINB5, ZMYND8, ABCC4, ZNF512, KRT75, SAFB, PSG8, CCDC7, CTXN3, ADH1A, TAAR8, UGT3A2, ZNRF4, PLCG1, SLC9A9, SLITRK1, TCF4, PKHD1, CD248, CRY2, LAX1, STK32C, AQP4, ZNF682, LMTK2, ENTPD6, BCAS4, WDTC1, XCR1, PRKCA, DLC1, PHAX, LCOR, LMO7, PRG4, HERC6, PCARE, KIAA0825, PPP4R3B, FSHR, DPPA4, SH3RF3, GRM5, STRA6, TXNRD1, ARHGAP42, ACLY, FEM1B, MUC19, HACD1, GLT6D1, COL5A2, HNRNPF, CFAP77, APBA2, AARS1, TLR1, KIF19, ASCC2, SCN1A, IL1R1, PPP2R3A, SYT11, ECE1, ZNF208, KLRC3, LRP6, ADAMTS1, LILRA3, NOS3, N4BP2L1, POSTN, EPHA4, CNTNAP3, MISP, ZFP82, BRIP1, MYH7B, ARHGAP5, NRXN2, WDR36, ZFYVE26, ENOX1, MROH2B, PSEN1, MDGA1, CCAR1, CTBP2, AGAP2, OR5D14, PPARGC1B, DCAF13, SIPA1L3, TEKT3, DOCK7, GPR155, PYGM, TLX1, LAT2, FRMPD2, GANC, TES, TLR4, CDH8, HHLA1, SDK2, POM121L12, SOHLH2, CDC42BPA, DNA2, TAS2R16, MACROD1, PARP10, LSM1, COL20A1, MYH4, PLA2G7, SNX5, BAIAP2, MPZL3, DNAJB8, INHBE, ZNF440, TRMT10A, LBP, P3H2, ZBTB14, NEUROD2, COPB2, C6orf15, FAP, DOCK5, TMPO, CDYL, ZIM2, DTX1, MYH11, RBP3, FGF4, ZNF217, HEYL, AGBL2, GSTM5, PROM2, ZNF257, POFUT4, NPY4R, STK17B, BRD8, APOL1, EHD2, KCNV1, RASAL2, AKAP3, INTS8, BCL7B, ZNF292, RAB11FIP5, TMEM161B, COL15A1, PARVB, CUL2, TRA2B, SPEM1, DCHS2, ZNF568, SV2B, TFAP4, PPIL1, PLXNC1, ATXN7L2, MTIF2, TENM3, PCDHA11, DNPEP, COL4A4, SPINK8, ERP27, ACSM6, ZNF189, SLC4A3, XPNPEP1, LRRC7, CTNNBL1, TRIM42, ITGA6, MAJIN, ULBP3, NFKBIA, CADM2, TFAP2C, SEMA6D, POU6F1, NKX2-2, CYP24A1, PCBP3, DHX36, ZBTB24, ASH1L, ARFGEF2, KBTBD8, NLK, BDH2, ATP13A2, NKX6-3, HS3ST5, PIK3R4, SPTAN1, RBM15B, CRAT, SCN4A, ACTA1, MSS51, FIGNL1, TJP1, SEC31A, MYO16, EIF4G1, PHF2, B3GNT6, SIRPA, PCDH20, NBAS, TAFA1, RFC5, ZNF430, BTN1A1, ERCC6, SETBP1, ANK3, LRP5, IGF2BP1, MUC12, KMT2D, ADGRE2, SLC25A37, WDHD1, HDAC2, VAV3, RTTN, WDR38, PARP14, DNTT, ATP7B, GKN1, CDK14, EPAS1, TMEM232, TRIM21, RERE, WNT9B, GNE, RFC2, CDK8, IL21, CAMSAP2, GABRG3, OR2AP1, ADGRL3, AK9, TMEM132A, OR5B12, LSG1, LTBP1, PTPRT, PAK6, OR52N4, TEKT5, GGH, BTNL2, KIF14, OR4S2, IL17RA, PAX1, CDC20B, ZSCAN4, PIERCE2, SMARCA4, MSH2, PTCHD3, GLI1, NR5A1, ZIK1, RARS1, METAP1, MBD4, COL1A1, IQCH, MYORG, WDR77, RBBP6, CREBBP, LILRB1, NPHP1, AKR1B15, NSUN2, LRRC59, DACH1, GRIP1, PKD2, HDLBP, COLEC12, MAP3K19, SMARCC2, NCOA6, PRPF38B, WDR73, MAP3K4, PSG2, SAMSN1, FGF14, DSE, MED16, TIMP4, MICU3, NKX6-2, CPLX4, OXTR, ITPR3, SCN2A, DNAH1, KRT80, ZFP42, DUXA, DCLK1, RPRD2, OGA, CHST13, CHCHD10, MCM3AP, POU2F2, KCNS2, ASIC2, PDE3A, EFCAB3, ZC3H6, SAR1B, PIK3CG, KIF15, CARD14, IGFN1, PLET1, XPO6, PPP2R5B, H2AC16, LIPE, ACADVL, DZANK1, COL7A1, ZNF205, OR5K4, LRRC20, RSU1, LRIF1, PLCB4, SORL1, TECTB, MVP, PEX16, PPM1F, SFMBT2, YIPF4, ATP13A5, DCAF4L2, ADGRV1, PATJ, LAMA5, PAPOLA, NOBOX, CYREN, GLIPR1L2, ADRA1B, ATP11B, SMAD4, ABHD16B, PURB, NOL10, SNED1, BCDIN3D, MYPN, ANPEP, HPS3, CRNKL1, SCMH1, IL17RD, CAVIN3, EPPK1, A2M, ACADSB, PODN, MAP2, WASHC5, UFL1, AURKAIP1, PABPC4L, GPR78, EIF3H, HIC2, RELB, ZNF777, DIS3L2, OR51B6, MYCBP2, EZH1, RBPJL, TRIM25, ORMDL3, EIF4G2, PTPRF, ESPNL, OLFML2B, SLC44A2, BPI, ACSM2A, CEMIP2, IRF2BP2, MUC7, GLRA1, UNC13C, NRCAM, PTRHD1, OTOG, RIN1, SAT2, USP34, GSC, ASPM, UMPS, FAM135B, TNKS2, GSG1L, RB1, USP10, BRCA1, KIAA1191, CPPED1, CCDC17, SCRIB, NKAPL, COBLL1, LRFN2, DDX39B, SEMA4F, CACNA1B, CFAP43, CEP112, LRIT2, ZNF729, ATP10B, ZNF431, COG1, HEATR5B, LILRB2, ALPK3, SLC60A1, STEAP3, DDX18, ARFGEF1, DNASE2, PSG1, SUGP2, TMEM184C, SUMF2, TRDN, TTC8, HCFC2, OTUD1, TCHH, TUBA3C, CPAMD8, TET2, IL31, ZNF584, PROM1, RELCH, CNMD, NOTCH1, OR2G6, RPS6KC1, FRY, PPFIA3, THEMIS2, PKDCC, DDOST, ANK1, PSEN2, SLC25A38, ST18, TAS2R4, TAF3, PSPN, NRM, TPT1, EDEM3, MYF5, AP4M1, ADGB, RP1, CMYA5, VCL, SBK1, ESRP1, DYNC1I1, TYR, ZNF429, DMRT2, MAGI1, HCN4, XPO5, AGL, BICD1, ACVR1C, ATP13A4, ZFP36L2, COL17A1, BCLAF1, FLNC, GRIN2A, SLC25A45, PRR23C, RAD9B, DENND4C, DNAAF3, OR9G4, GRIK1, BLOC1S6, TIA1, DDX60, HLX, PLEC, COQ3, NEK5, PRAMEF2, KMO, THOC7, PARP8, RASIP1, MAGI2, ABHD6, OR1S1, RHOA, TLN2, EFNB2, APPBP2, ROBO4, PCDH10, INF2, GRID2, BCS1L, FREM1, PXDN, CHD2, DVL1, KNDC1, KIAA0513, EPHA8, ZXDC, TMCC1, RNF168, GMNN, OC90, CCDC82, DOCK8, VRK2, CRHBP, GOLGA1, CWF19L2, PTPN4, CSMD1, BRMS1L, EML5, ZNF550, CASP8, MARK2, AGTR1, NUMA1, NRBP2, PTPRU, NABP2, KCNH1, EFNB3, GON4L, UNK, ADCY10, TAF1L, BAZ2A, NEB, LIPH, ZNF483, SPRY4, MPHOSPH10, PHLDB1, LTBP2, DEFB125, ZDBF2, PDGFD, TSLIG3A, FER1L6, PRRC2B, HELZ, LRRC30, INHBA, PIK3CB, CACNA1I, OR4C13, FBXO38, PRKAG1, SI, NLRP8, ACP2, AKAP9, GAL3ST3, ADAMTSL1, LIMS1, TRIM54, TRIP6, MIDN, LASP1, CENPS-CORT, HMCN2, PCDHGA5, ITGAX, CHD6, KCNN3, CDK13, ZNF331, SP8, KRT40, CA14, TSHR, DAPK3, DIDO1, MAST4, TRPM8, ZNF784, LSMEM2, MGAM, BEGAIN, CCNT2, EIF3J, NPR1, GABRB3, MAMDC2, TAS1R3, NWD1, PKP2, ZGRF1, ZNF416, VCPIP1, ZNF555, KCNC2, CRACD, PARP9, DROSHA, TOP1, CREB3L2, UNC5D, LINGO3, TAC3, KDM4A, FGFR2, SGK3, ANO8, REV3L, DDX46, TNS2, MAP2K2, PCDHB8, UBTF, SH2D2A, PPP3R1, PLXNA4, NF2, ACACB, DOCK3, KRT9, SMG6, XIRP1, ZNF277, GBF1, OR6S1, SPTBN4, XRN2, FAF2, COL5A3, SLC6A1, MYOF, SPDL1, GPSM1, SS18, NPAS3, ISL2, RAD51AP2, DPF1, COL22A1, FOXP2, NEK1, CAB39, PLEKHG4, KIAA0232, MOGAT1, THBS2, PAN2, CSNK1A1, VSTM1, ACSBG2, MAML3, TP53, RFX1, CASP5, HSD17B4, MYH6, SYMPK, EYA4, NOL4L, ZFYVE16, COL9A1, SLC4A1, ESRRG, LZTS3, POM121L2, ZNF90, NR1D2, TRIO, TRPC4, DDHD2, RALGAPA1, SPATA31D1, HEATR6, STK40, OAF, FLG2, ZNF592, PCDH17, OR51L1, BIRC6, PCDHGA1, OTOF, IGF2R, SNX24, HTRA4, ARID1A, AGBL3, ASXL1, RBM28, TSPYL5, A2ML1, ORC1, RRBP1, KIF26A, TBC1D2, FRAS1, EPRS1, LGI2, FMN2, MRPL2, WDR81, ARSK, ADAP1, ARID3A, TAS2R46, ZNF804A, TMC1, ZRANB3, ADGRD1, PIK3CA, LAMA4, STXBP5, DPRX, PYGL, TSPYL4, ASXL3, UNC79, TXNDC2, OR13G1, COL24A1, FGD5, TRPS1, KAT8, PAPPA2, TPRN, EYS, GRIK2, SHANK3, TRERF1, LDB3, PON1, TNFRSF8, RXRA, MFNG, LHCGR, NAALADL2, SPAG5, PNPLA8, CA13, CYTH1, FOCAD, CNKSR3, CSF1R, TNR, BMPR1B, CCER1, WDR62, BLTP1, HOXC11, WDR45B, PTPRQ, PRRC2C, SCN7A, PZP, CALCRL, LINGO2, CDH12, CSMD3, BPNT2, B3GALT1, MAPK8IP3, UNKL, LAYN, PRKDC, ZC3H18, DRICH1, BLTP3B, RAB11FIP3, CBLB, PCLO, IRX4, ZP4, FAM78B, SLC24A1, ADCYAP1R1, TRIOBP, ROR2, BUB1, ELOVL7, PLVAP, RPS6KA1, FSIP2, PRSS16, SLC12A4, STK33, PMS1, MLXIPL, VSIG10L, ISM1, COL6A5, RHBDF1, JMJD1C, IK, NCAPD3, MYO1B, RIMS2, SYCP1, EYA2, TPP2, SLC49A4, TMPRSS7, FOXD3, NEUROD1, CIMIP1, DLGAP2, NTRK2, MICAL3, MTFR2, FLT4, GNAS, SHC4, CAPN11, ZIC1, APC, KLHL1, PIK3AP1, CALHM4, PABPC3, FAT4, RXRG, AHNAK, RIPOR2, PDAP1, NEUROG3, ZNF280D, LCN9, FAM186B, ADGRA2, RHCG, GSE1, PLCE1, FIG4, TTC6, RASA3, DPP10, ZCCHC3, MCMBP, GLIS3, POLR3A, ANKRD11, KCNJ3, HP1BP3, PSMD14, COASY, FAM91A1, LPIN1, MAK, CATSPER1, SIX3, UTP15, BOD1L1, DHDH, EFCAB6, MCPH1, OR5AC2, BRAF, ST6GALNAC1, NDST4, PHF11, USP2, STAB1, CEP44, SLIT3, TDRD15, MYLK, NPIPB5, NPHP3, ARAP3, C1QTNF3, JPH2, FAM76A, DND1, SLC4A11, PRKG1, TMEM62, RPGRIP1L, CRTC1, DCLRE1C, CALCR, ZC3H15, VPS52, CACNA1A, UBAP1, ABCA8, SAP130, HERC2, ZFYVE28, ZNF829, BANP, OR9A4, LRP1B, RPL28, ZNF91, ZNF567, ZNF135, IGHMBP2, MAP1S, PTPRN, ZMAT4, SLCO2A1, NEFM, SMC6, ADGRB1, TRRAP, STUB1, HSD3B2, TEX9, ADCY3, FBLN2, FOXE1, ZACN, ATL3, RAPGEF1, TEX35, TSEN54, MAP2K7, ST3GAL3, KISS1R, ASB2, GID4, BFSP1, FBN1, ZHX1, SYCN, PEBP1, SETD1A, KY, ZNF763, HLA-DRA, ATF3, GLS, DLX6, PSMA5, PALLD, SMC1B, NT5C1B-RDH14, MAP3K20, USP40, TNNT1, CUL9, RGS7, ADPGK, TMTC1, NUDT19, PSMC2, LRP2, CLTCL1, ELAVL3, TEX10, BARD1, MORC2, ZNF169, CRISP3, VSIG8, NCAM2, IQCF3, CEPT1, KHDC1, GAB4, ADCY8, GBP2, LRTM3, ATP8B4, STARD9, KCNMB2, ZNF469, PKN3, CALCOCO2, TDRD10, KIAA0586, POP4, CHD9, ADAM23, ZNF546, ARHGAP30, GGCX, PCYOX1L, MDH2, IRF4, KHDRBS3, TXLNB, PTPRM, SCP2, PCDHA12, KRTAP4-2, TLCD3A, DMXL2, KMT2E, USP16, DCST2, ABCA2, TAGLN, BRD3, C1orf216, SYBU, SBK3, PTPRD, ATG10, RIN3, GLB1L, SLC2A10, LMTK3, RIMBP2, ALG10B, PIGP, OR4C46, ZNF521, EPHA10, YLPM1, SCN5A, SEC31B, SOBP, GTF3C3, ARHGAP24, CBR4, BRINP1, TTC21B, LOXHD1, ACSF2, NALCN, ZFC3H1, SLC22A3, GLRA3, PHLPP2, MRPL38, CTNNA2, PER3, CACNA1E, DLG5, B4GALNT4, GARIN5B, GNG4, ATP2A1, IREB2, CHRNB1, RMND5A, KBTBD7, ECRG4, SP3, CASS4, ATP2A2, ZIC2, TGFBR2, LRBA, IFT88, SBF1, NFAT5, GOLT1B, PCDHGA4, MED13, OR10K1, TGFB2, CDR2L, AGAP1, GPR183, TWIST1, CCDC175, TEX15, HM13, SRCAP, PKDREJ, STX11, PTPRN2, DIAPH3, TIGD1, LIG3, NIPBL, LILRB5, MIA3, ZNF230, SPICE1, KLC2, LIG4, ZNF106, SLC37A2, DNAI4, PCDHA6, FAM111A, DEUP1, FPGT-TNNI3K, WWC1, TMC4, PLSCR1, NUP35, LRRC9, RAB27B, NCOA1, ATP2A3, LEKR1, OR5C1, AMER3, LRRTM4, KCNA1, ZNF253, FBN3, KLHDC1, POLE3, FAM167A, ZNF679, PTPRK, ZNF676, DST, AGO2, ZNF646, KEL, RHBDD1, AHCTF1, ROBO1, RNLS, MKI67, PSMA2, DENND6B, TERF2IP, OR52E2, RNF130, DRC8, ISLR, TFRC, ADH6, DMXL1, SIM1, ADGRL2, KBTBD3, CNTN5, PTPRS, MFN1, MECOM, CNGA1, VWA3B, KCNH2, RTL1, CWC22, RYR1, PTPN5, PLEKHA7, FGFRL1, CD2AP, RGPD4, ADAMTSL3, CLGN, ZPBP, FAM184A, DEFA5, CENPB, TACC2, SERPINI1, EIF3D, ANKRD50, KRTAP6-3, BHLHE23, OR52N1, MALRD1, FBXL2, CUBN, SORCS2, BDP1, CEP104, DNAH11, SYNE1, FMO3, MAN1C1, ZNF716, SP140L, NOTUM, VAX2, ZNF197, SCN3A, PWP2, COL27A1, OR1C1, CDT1, MEGF11, ARRDC1, CLASRP, MMP9, ASTN1, RPN1, RAPGEF2, PLB1, TBC1D9, U2SURP, PPP1R13L, ANKRD34C, ZFAND3, PIWIL1, ADNP, ZKSCAN1, AFG3L2, FAN1, MAML2, IGDCC4, NEK11, LDLR, SYT6, TAF8, ZNF827, NRDE2, ADAMTS4, DBN1, MATN3, DLGAP4, CCDC39, METTL15, PCDH18, TUT7, SCUBE3, TRIM71, COL11A1, C3orf52, COL6A2, ROCK2, LILRA4, SLC12A6, ENTREP3, CDK15, KIAA1549, STARD3, CFAP96, TRIM49B, OR2L13, GRM8, NQO1, CNPPD1, ZNF382, BARHL2, TOB2, UBR1, CEP350, SIRT1, DNAJC1, EBF4, MDGA2, COL6A1, MUCL3, SPTBN2, TACO1, RBM43, PDX1, TLL2, CNTNAP4, CYP26B1, PASK, SGPL1, RELN, PHF21B, SVEP1, PKHD1L1, HOXD12, SLC9C1, TNNT3, SGSH, TNS1, ADAMTS12, ALG10, PCDHB6, GLS2, ASAP1, INTS6, TAOK3, CPSF3, PCTP, ZFR, SASS6, ERF, SIGLEC12, MSLN, CDH23, ANKRD24, CHI3L1, KIF2B, NPTX1, ENTPD2, NLGN1, PNPLA2, MON1B, ANXA1, KRT83, LIN28B, SIX2, ZEB2, OR9Q2, GGN, CDH11, TIAM1, PRKCG, RAB6B, MUC5AC, ANKLE2, SYT15, TMEM74, XKR7, RANBP6, OR4D10, PGBD2, ASPH, EYA1, CES1, EVPLL, KICS2, TUSC3, SLC5A9, ZNF697, BCR, SLC25A47, HMBOX1, KRT4, CCDC83, PCDHA2, IGSF9B, DNAH7, KRTAP26-1, ITGB4, RNF213, ITGAM, PCDHA13, PCDHB3, NRG1, COBL, VLDLR, COLGALT1, SNX8, ELMO2, KMT5C, SLC27A6, PPIP5K2, STAT6, ZNF302, C16orf78, TPR, ELF3, EXT2, PIK3C2G, COL3A1, SLC22A14, FAM219B, ZSCAN1, INTS14, ACSM4, NBEAL2, PUM1, PRDM8, YAE1, SNTG1, MMS22L, OR4A15, CLCA1, C10orf120, OR10A7, CSPP1, DSCAML1, RPA3, TMCC2, MCCC1, ZBTB46, CAMKMT, DDX28, RNF43, SARM1, OR10C1, DHRS4L2, PEG10, BNC2, PHC2, FMNL3, SOCS5, TBCD, IFRD2, ZRANB2, OXR1, DNAH17, IFT80, PTPRC, EXOC6B, LRRN1, LMOD2, SCG2, FCGBP, TBC1D7, MAN1A2, MICAL1, PRICKLE4, CEP95, STK11IP, MC4R, POTEC, DNAH3, PNMA8A, PCSK4, CCDC180, CYTL1, KRT73, POU2F1, NCKIPSD, QPCT, USH2A, VN1R2, CACNG5, BCL11A, PHC1, C11orf87, TEX14, RBM44, USP36, REV1, SESTD1, NHSL1, NAGK, NUP160, GRIN3A, CFAP54, ERVMER34-1, TNFRSF11B, MICU1, ZNF814, RC3H1, NES, IGSF9, GABBR1, TUBGCP5, CPLANE1, ROBO2, PPIP5K1, MYH13, CROCC, CERS5, TNPO2, PPP1R9A, UBR7, RSPH4A, SERPINA10, BACH2, SCAF8, TH, HOXB6, INTS1, ASB18, ANKFN1, TRPA1, PLAAT5, NLRC4, FNDC1, VIRMA, OR10AG1, CDH2, SEZ6L, OR10A2, RNF180, AMER2, SLC17A2, ANKRD34A, TDRD1, DEF8, LINS1, SLC22A6, ANK2, PCDHB11, SPTA1, RREB1, SPAST, ZNF467, ARID4A, MMP16, POLQ, CDH6, SEPSECS, GAK, FAM171A1, IRX3, PDE6C, TMEM131L, FGA, GGT5, RNF115, NEDD4, LRRCC1, EEF1A2, H2AC12, MYBPH, OR2A25, TLDC2, SPEG, HRNR, TSEN34, NAA30, SMPD1, SYT9, SHCBP1L, CLSTN1, NCAPG2, ZC3H12D, OBSCN, RFPL2, DCAF4L1, COL6A6, KCNIP3, TULP1, PCDHA5, MYH14, ATF4, GUCA1A, OR10A6, TARS1, KCNN2, SMYD4, ZNF850, NIN, MYL10, TCF20, RMC1, GABBR2, ABCA12, TSPAN9, POLI, PIK3R5, FADS3, TRMT61B, CNTLN, RYR3, COL19A1, MAMDC4, TMEM52B, EFEMP2, SLC12A7, AP3D1, TNXB, TSC2, RYR2, NRROS, TMC7, DHX35, GNB1, COQ8A, CCDC102B, RGS12, USP37, SLC35B1, CR2, ALAD, C1RL, BEND3, SLC22A9, PTK2, PELP1, UPF3A, WNT1, APOB, PPP1CB, BPIFC, AGO1, KRTAP19-7, C12orf60, LTN1, ZNF880, ZNF783, OR10K2, CLIP2, PIGT, HLA-DQB2, CADPS, CDC42BPG, AHCY, CAPNS1, CHRNG, CASP4, DCBLD2, EXOC4, PGK2, SASH1, RTN1, PROKR1, LRP4
